Paper: PMC8440958
Gene lists read by software from the paper's tables and supplementary files (Rummagene). Names were converted to human gene symbols, whatever the organism studied; row order is not kept.

Column: DataSheet_2.xlsx-AvsB-Gene_name
Caption: rapid-recurrence group (Figures 1A, B). The lists of differentially expressed proteins are shown in **Supplementary Table 5**  Click here for additional data file
Genes (256): AAK1, AARS1, ABCB10, ABLIM3, ADAM15, ADD3, AFM, AGBL2, AHCYL1, AHSG, AKAP12, ALDH2, ANGPTL2, ANPEP, ANXA6, AP1G1, APOBEC3C, ARFGAP3, ARFGEF2, ARHGAP27, ARL3, ARMCX3, ASNS, ATL1, ATL3, ATP6AP2, BCAP29, BTD, BZW1, C19orf33, CAD, CADPS2, CALU, CANX, CD163, CD74, CD81, CD99, CDC50A, CDK18, CDKN1B, CFH, CHAD, CIAPIN1, CISD2, CLASP1, CLCN7, CLINT1, COBLL1, COPZ2, COX20, CPD, CPNE6, CRABP1, CRTAP, CRYAB, CRYZ, CUX1, DBN1, DCTPP1, DCXR, DDAH1, DDX27, DLG1, DNAJA3, DNPH1, DOCK5, DPYD, EBNA1BP2, ECHDC1, EIF4A2, EMC3, EMC8, EMD, ENOSF1, ENPEP, EPB41L2, EPDR1, EPS8L2, ERAP2, ETFDH, FAF2, FAM114A2, FAM20B, FAU, FBN1, FCGR1A, FERMT2, FEZ2, FH, FKBP15, FKBP1A, FRMPD1, FRY, FUCA1, GALM, GALNT2, GALNT3, GFPT1, GGT5, GIMAP4, GLB1, GMPR2, GPD2, GPNMB, GPX3, GSTM2, H1-4, H1-5, HACD3, HAPLN1, HDDC2, HFE, HLA-B, HLA-DRA, HLA-DRB1, HLA-G, HMOX2, HPCAL4, HSPA12A, HSPA9, HSPD1, HSPG2, IER3IP1, IFT57, JPT2, KCTD12, KIAA0513, KPTN, LAMB2, LGALS9, LGALSL, LMCD1, LMF2, LNPEP, MAGED2, MFNG, MGP, MIX23, MPV17, MRC1, MRPL40, MTIF2, MTX1, MYH10, NAA15, NAGK, NCK1, NCLN, NES, NFIC, NHERF2, NIT1, NNT, NOL3, NPC2, NRP1, NSA2, NSF, NTPCR, OLFML2A, OPN1MW3, OSTC, P3H4, PAPSS2, PCMTD1, PCOLCE, PDAP1, PDCD6, PDPK1, PDXDC1, PELP1, PES1, PFN2, PGP, PHLDB2, PIK3R1, PLRG1, POLR2M, PPFIBP1, PPID, PPP1R7, PPWD1, PRAF2, PRKAB1, PRRC1, PTGR2, PTK7, PTPRD, PYCR2, PYGL, PYM1, RAB10, RAB1A, RAB29, RAB3GAP1, RBBP7, RECK, REEP5, RHOB, RNF14, RNF185, RPS13, RSBN1, SCAMP2, SCAMP3, SELENOP, SERF2, SERPINA7, SHC1, SIGLEC1, SLC12A2, SLC25A13, SLC6A12, SNRPD1, SNRPE, SOD3, SPP1, SPR, SQSTM1, SRA1, SSBP1, SSR3, STAB1, STIM1, STIP1, STXBP6, TAF15, TAP1, TAP2, TARS2, TBXAS1, TF, TIGD6, TMCO1, TMED10, TMT1A, TRAP1, TRIM67, TSC22D4, TSNAX, TSR1, TUBB, TXNDC17, UBFD1, UBXN4, UGGT1, VAMP5, VASN, VPS52, VWA5A, XPOT, ZFAND1, ZFYVE19, ZNF185, ZNF428
